Source: Rummagene, which extracts columns of genes from supplementary tables. Genes are given as human symbols even where the study used another organism, and not in the table's order.

Genes (10): F2, F7, F3, F9, F12, ATP5PF, F8, F5, F10, F11
Column: pharmaceutics-17-00492.nxml-Table_1-Formulation_Code

Paper: PMC12030190
